Paper: PMC8167290
Gene lists read by software from the paper's tables and supplementary files (Rummagene). Names were converted to human gene symbols, whatever the organism studied; row order is not kept.

Column: mmc1.doc-4-RAD54B
Genes (5): CD44 MMP7 CCND1 RAD54B VEGFA
